Gene lists read by software from the paper's tables and supplementary files (Rummagene). Names were converted to human gene symbols, whatever the organism studied; row order is not kept.

Genes (11): ALOX15, ALOX15B, ANGPTL7, AURKA, DUOX1, GCLC, HSD17B11, RRM2, SLC2A1, SLC7A5, TSC22D3
Column: medi-103-e38322.nxml-Table_1-Genes

Paper: PMC11142834
